Paper: PMC7947338
Gene lists read by software from the paper's tables and supplementary files (Rummagene). Names were converted to human gene symbols, whatever the organism studied; row order is not kept.

Column: fcimb-11-627043.nxml--Gene
Caption: quantified by NanoDropTM 2000/2000c spectrophotometer (ThermoFisher Scientific). The oligonucleotides sequences used are listed in **Table 1**  Oligonucleotides sequencesMEK1CDKN1BTP53CDKN1ARB1HRASAKT1STAT3BCL2BRAFMTORPI3KCA
Genes (11): BCL2, MAP2K1, AKT1, CDKN1A, HRAS, CDKN1B, BRAF, TP53, MTOR, STAT3, RB1
